Paper: PMC6959991 (part 2 of 2)
Source: Rummagene, which extracts columns of genes from supplementary tables. Genes are given as human symbols even where the study used another organism, and not in the table's order.

Column: elife-49894-supp6.xlsx-Supplementary_File_6-Gene_Symbol
Caption: Interactome data revealed viral baits for 31/133 degraded prey (**Supplementary file 6**)  Proteins degraded early during HCMV infection from Nightingale et al. (2018), using sensitive criteria.Interactome data identified viral baits for 31 of these degraded proteins
Genes (133): CSK, BCAR3, RIOK3, ARHGAP35, WARS1, PPP2R5E, CNTNAP1, DMXL1, DGKH, HLTF, C14orf119, SUGP2, DCK, MAX, CCDC82, HDAC8, POMK, LRP12, ARID5B, H1-2, STAT2, SIRT2, NARS1, NDUFA11, ZBTB1, LRP5, STK11, ADAP1, MAN2C1, CBX4, NCAPH, EPHB3, MAP1B, RIOK1, BCAR1, ANAPC4, GRIPAP1, MLKL, GAB1, PLEKHA5, PPP1R9B, THUMPD3, PLXNA3, AAK1, CRTC2, UBR4, NUDT1, TIPRL, SP100, MBD4, WNK1, CYTH2, SH3GLB1, LRRC14, PACS2, NACC1, NEDD4L, EPHA5, YWHAB, RHOC, DHFR2, BZW1, YARS1, TBC1D17, BEND3, RIN1, NLGN1, CBR1, CDC42EP3, RALGPS2, SAR1A, PPP3R1, NCK1, MYL6B, MAP3K3, TRAF6, STARD3NL, CSF1, MORC3, NUDCD3, PRKACB, ADAMTS1, CCNB2, ZBED1, DHCR24, PRKACA, ITCH, MAGED4, ATIC, GLG1, ZNF658, PRPS2, UAP1, LMAN2L, ARHGAP10, PLS3, GJA1, UBE2N, FRA10AC1, ANAPC1, ARFGEF2, DVL2, IDI1, EFNB2, RAF1, FCGRT, CEP170B, ANAPC2, SAR1B, MORF4L2, SETX, DNAH5, CSGALNACT1, SERPINC1, RPS6KA4, ANAPC5, MAPRE1, GNA12, MAP3K2, BIRC2, NAP1L1, PCDHGB5, STMN1, PRPS1, DCAF5, FDPS, DTX3, ZNF292, PTPN14, ARMC9, SH3BP4, MGLL, TRIM25

Column: elife-49894-supp4.xlsx-Supplementary_File_4A-Gene_Name
Caption: human proteins that interacted with viral baits (Figure 2 centre, Figure 2—figure supplement 1, **Supplementary file 4A-B**)  Enriched functional pathways, protein components and interacting viral baits.(A) All enriched functional pathways amongst all human HCIPs (p<0.05, after Benjamini-Hochberg adjustment). Column D shows the bait(s) interacting with each pathway component. (B) Further details of viral baits interacting with components of each pathway. Two values are shown: ‘% interaction’, the percentage of human interactors of each bait that belonged to the pathway (relates to Figure 2, where viral baits are included if >33% of interactors belonged to a given pathway). ‘% function’ illustrates the percentage of proteins from the pathway that interacted with the bait (relates to Figure 2—figure supplement 1, where viral baits are included if >33% of the pathway components identified interacted with a given viral bait). Values of >33% are coloured in this table. The ‘count’ column shows the total number of interacting pathway members; Figure 2 and Figure 2—figure supplement 1 included data with counts ≥ 2. (C) All enriched functional pathways amongst human HCIPs from each temporal class (p<0.05, after Benjamini-Hochberg adjustment). Column E shows the bait(s) interacting with each pathway component. This data underlies Figure 2—figure supplement 2A. (D) Temporal interactions of viral bait and viral prey proteins. This data underlies Figure 2—figure supplement 2B
Genes (960): GPN3, COX20, NR3C1, ATR, NAXE, DCAKD, RAB30, DYNLL1, WDR48, TSFM, CDK9, PDGFRB, MCCC2, POLR2I, RPL35A, MED13, COQ8B, SARNP, RSL1D1, MDC1, CCT4, PSMB6, FAF2, RPS6KA2, LAD1, SMARCA4, HECTD1, CNOT7, GCAT, RTN4, ERCC4, GTF2H1, LXN, NDUFS6, SIRPA, OASL, LSM8, SF1, MTCH2, EIF2AK4, NAPRT, ACSS2, RAB3B, SCFD1, ELOC, CFB, USP4, CTBP1, GCSH, ZBTB7A, HDAC1, FBXL12, ATAD3B, MAP1LC3B, RHBDD1, NCOR1, NECTIN2, SAFB, TP53, SP1, POLR2A, PGM2, MYBBP1A, ADAR, STRN, MTHFD1L, MINK1, TIGAR, WDR33, SPC24, STK24, SEC23A, DHX38, HERC1, TK1, CRKL, SLC25A46, UFD1, POLR2L, MICAL1, DKC1, ELP2, RBM45, MFF, EP300, APOE, WDR20, MOCS3, MTA2, PLSCR1, IDE, WDHD1, CHFR, SERPINF2, MYH1, SHC1, CNOT3, MLX, VAMP7, AK2, EEF1A1, UPF3B, CUL9, TOP2A, FSD1, TRMT1L, MIB1, SDCBP, PCCA, PPP2R2A, SERPINC1, BUB1B, HDAC4, ZC3HC1, MRPS9, NDUFS3, NUSAP1, HSPA9, MPST, EPHA2, PYM1, CST4, UBA5, CNOT11, CNOT12, PDP1, CLCN7, RAP1A, NUP160, CCT5, EXOSC6, SLBP, VAMP2, SRSF4, RAB12, CCNK, TASOR, NDUFB10, DDX27, TAOK3, NUP37, RIGI, H1-10, SLC25A12, FAM20B, SRSF5, RAB6A, ACTR5, RAVER1, MBNL1, ARL15, ZYG11B, RPA2, MTA3, KIF26B, ANXA1, TRPV4, GTF2F1, RNF130, ACTBL2, STX4, AAAS, NOL6, NCAPD2, CHD4, DAG1, CDH2, RBBP7, EGFR, BDH1, SERPINA3, CHD3, FBXO3, SEPTIN4, MRPS26, ARHGAP35, STX7, RIOK3, ILF3, GNL3, NCK1, PMPCB, SH3GL1, PRPF3, PPL, GIPC1, FKBP7, CHD5, CADM4, PHLDB2, STX6, RNF13, SEC23B, SH3GLB2, DCAF10, MCU, ABCB6, SYNJ1, AP5Z1, KLHL30, CASC3, GATD3, YME1L1, MRPS18A, NCKIPSD, VPS13C, USP24, MX1, IRF2BP2, GALE, EPS8L2, SPINT2, RABL3, DHX35, MRPL38, EDEM3, SAMM50, LOXL2, DMWD, HAX1, GATAD2B, RNF213, PVR, UGGT2, RANBP10, PFDN5, DDR2, NUP153, DAXX, INTS3, WDFY1, AP2A2, OXR1, MICOS13, NOP2, PGAM1, FKBP10, HDAC9, LSM3, GK, PKN1, CUX1, YES1, KIF1A, ADAM9, POM121, PI4K2B, EMSY, CIP2A, BABAM1, SERPINB13, WDR26, XPC, REXO2, MAX, RBMS1, CNOT1, SORBS1, CRAT, DERL2, NDUFA11, GOLPH3, ATP7A, ARHGAP1, UBE2N, BCKDHA, RNF114, RAB21, SHROOM2, CKM, MKRN2, RAF1, SEC24B, PSME4, MRPS25, NDUFS2, LARP7, STX12, ACIN1, COPS3, RBM12B, VASN, MIPEP, KIF1B, TRMT1, UBE3C, ADCY6, RALA, ADCY9, ZNF830, NAV2, ACADSB, MET, HSPA13, MAEA, RNPC3, EPS8L1, GHITM, FKBP3, GNL1, TUBG2, MTREX, ALDH4A1, RNF123, NT5C3A, NUP50, MICALL1, MAP4K4, UCHL3, PPIE, RAB4A, NCAPG, LIG3, HBB, CYB5R1, AACS, NDUFA2, MRPS22, GNA13, USP7, TTN, FBXO11, CUL4B, PFDN2, DGKE, KDM1A, CTNNB1, MRPL50, GFUS, UBE2L3, STRN3, PRPS2, PSME3, SMARCB1, COQ8A, RAB8B, PDGFRA, SMURF2, OXA1L, UBAC1, FDPS, XIAP, IFI16, WDR6, FOXK1, FASTKD4, RAB11FIP5, TRAF3, BTRC, MIOS, RAB43, UFM1, ACOT9, ATP2B4, RNASEL, COPS7B, NECTIN3, IDH3B, AKAP8, RALY, PEAK1, MECP2, EXOC3, TXNIP, KBTBD7, MYL11, FTO, PNN, RAB6B, RBM14, ESYT2, HNRNPU, NCBP1, PJA2, TRIM22, COX5A, APOA1, NUMBL, AKR1B15, TBL1X, CLPX, CNOT8, STX18, ECI2, RHOT2, CSNK2A1, CAPZB, APP, WWP2, SIRT3, KNG1, LYPLA2, PPIF, PDHX, CLPB, MYH4, NPLOC4, DCAF1, IFIT5, GJA1, USP8, DNAJC8, RBM8A, SMG1, NDUFAF2, MRPL16, FOXK2, CHD2, MYH3, MYG1, RTCA, VBP1, MGRN1, IGF2BP1, IDI1, PKP3, CCT8, HERC4, POLR2D, HDAC3, DDX39A, MDFIC, DNAH9, HINT2, MRPS15, MYH6, COX5B, DAP3, HEXIM1, AK5, PFDN1, RBMXL1, OTUB1, SPAST, RNF111, SAMD4A, GBP1, NMNAT1, TUBA3E, ERCC6, GRB2, NKAP, RBBP6, ACOT2, BAZ1B, CCT2, GSK3B, FICD, UBE2L6, PRPF31, ARF5, RING1, DICER1, VTI1B, RAB32, TGFBR1, SRR, KLF12, ELMO1, TCP1, SNX1, HECW2, KLHL13, CPSF3, INTS7, ANXA11, POLD1, CSTF1, CCT7, RRAS, CNOT6, COX7A2, SYNJ2BP, MRPL18, RHOT1, PRKRA, ATP9B, SMG6, HSPD1, LMCD1, BAX, YOD1, SGIP1, OTUD7B, CEP55, MRPS18B, GID8, AGAP3, CUL1, GRPEL1, CNOT6L, TREX2, AHCTF1, PCCB, BUB1, HUWE1, PIK3C3, PGAM5, PLA2G4B, NCAPD3, MRPL47, UBR5, UBE2S, LMTK2, POM121C, NUP43, RBCK1, SUCLG2, RAB34, DCAF8, TIMM8A, AK1, AARS2, DERL1, PDRG1, MRPL13, GATAD2A, ACAD11, PPP1R8, RMND5A, SH3BGRL, EFHD2, RBM7, NT5C2, KLF3, MDN1, NOLC1, EIF2AK3, ETNPPL, ESS2, MAP3K20, TGFBR2, C1QBP, PPHLN1, SNX33, LYN, CHD8, MRPS34, ATAD3A, IRAK1, REEP4, TCEA1, EPHA4, NFKB2, CELF1, SERPINA1, COPS5, JAK1, POLR2H, PPP2R2B, PRKD2, GPS1, HNRNPR, PA2G4, PPOX, APC, ISYNA1, SPTBN2, TRIP13, GRSF1, PTK2B, CUL3, STAU2, ACSL4, SIRT5, PCF11, NDE1, UBA6, NKTR, MYH7B, DDB2, UBE2V1, MMUT, VTI1A, PFAS, WAPL, CLIC4, SERPINB2, SH3BP1, ZFR, TBC1D5, PDS5A, APLP2, AKAP8L, NAPA, MOV10, CHCHD4, WWP1, CST1, MSMO1, HMGCS1, CNOT2, CPSF2, DDX60, RBM6, SNRPB2, PARP9, SLC27A3, UBXN1, PFDN6, PTCD3, BOP1, ITCH, NSUN5, MRPS7, ERBB2, FBXW7, CARHSP1, LSM1, CHAF1B, GFM1, SEC31A, TNFAIP1, CYP51A1, NAPB, YWHAG, PWP1, CHMP4B, MYCBP2, B2M, TRAF5, NAE1, CEP250, USP12, SEPHS1, FGFR1, WDR12, MRPL41, KIF23, ASS1, EEF2K, SCP2, HSD17B11, NHP2, TIMM8B, ASAP1, RBM25, MYH7, PC, MARK3, YWHAQ, ATG7, FBXO6, HSPA12A, CSNK2A2, NUBPL, MCMBP, GLI2, DOCK1, ATP2C1, POLR2G, STAG2, UBE2H, PATZ1, ARL8B, ERCC2, SIRT1, CCT6A, PUS7, EHD1, NELFB, DCPH1, RACGAP1, LRWD1, ATP5PB, RBM27, CYCS, OXCT1, CIAO1, CSNK1E, RPS6KA1, BRI3BP, PI4KA, MAP3K4, SFN, HSPA1B, DDB1, PFDN4, PIK3C2A, NCOR2, SEC24A, SRSF10, GSK3A, LETM1, TANK, NUP98, MKI67, TXNDC9, RANBP9, PPP2R2D, SERPINB7, SRRT, COL7A1, RABGAP1, TFPT, MYH2, STX8, OGT, LCOR, BIRC6, HK2, SLC25A24, RARS2, MICU1, DENND3, SRRM2, ZCCHC8, MBD2, NFS1, SAFB2, SLC44A1, THAP11, TOR1B, PI4K2A, DDA1, CKMT1A, ZER1, ITPA, DAB2IP, CDC37, RBBP4, SCAF8, CDCA2, ATL2, PLK1, TBL1XR1, ITIH4, MRPS17, FKBP5, RBM15, GPATCH1, SLMAP, PIN1, MAP2K2, STUB1, MYBPC2, TJP2, RPS6KA3, DHX30, NDUFA9, YWHAZ, ABHD6, MBD3, HMGCR, PPIL3, RNMT, NEDD4, TRIP12, KLK6, ATP5MC2, SLU7, ATE1, CPSF1, TIMELESS, UBR1, SLX4, CAND2, SLTM, CNTNAP1, KCTD17, HMGA2, A2M, HDGF, NEK6, FBXW11, DDX23, SERPINB1, CNOT9, VCP, DSC2, POLR2B, NOSIP, RCC1, TOMM40, MRPS31, EXOSC10, AP2M1, AP2A1, CST6, NELFCD, CDK2AP1, SP3, FKBP11, RNF41, UHRF1, GNA11, EVPL, NOL3, ARFIP2, POLR2F, VMA21, FUT8, ATP13A1, ERN1, RAB9A, SUZ12, CPOX, CSNK1A1, YWHAE, HSPA1L, TSC22D1, CHCHD2, RAB29, FLOT1, MRPL9, MYEF2, THOC1, MMP2, RPA1, SLC3A2, PITRM1, ACTA2, RYBP, MRPS35, SLC27A4, CCS, SMARCA5, DDAH2, ELAC2, CNOT10, SRSF9, RNF149, TAP2, ZNF106, HELZ2, UBR2, NADSYN1, DYNC1I2, PPID, HECTD3, FLOT2, SOD3, TRIM27, GNAS, IVD, CCDC22, TWF1, RMDN3, ZNF281, KLHL9, CAV1, BRCC3, NDUFA5, FBXL19, CDH1, ATP9A, UBE2G2, EPHB4, AEBP1, BMPR2, DCAF5, H2AX, OTUD4, RBMX, SFXN3, TKFC, ARHGAP31, RRAGC, NT5E, UBFD1, CNP, HSPA6, HINT1, LSS, DDX28, BAG3, EED, UCHL1, FBXO2, MAPT, A2ML1, ABRAXAS2, MB21D2, TRIM29, MYPN, RAB25, ZFP36, RAE1, STX16, MCCC1, CSTB, CMPK1, SNW1, NEDD4L, PYCARD, AHR, POLR2K, TIMM13, DGCR8, SNX2, ABI1, GLOD4, CTDP1, CCT3, MOCS2, PRKACA, CLU, CEP170, YWHAB, BAIAP2, BCCIP, PPIL1, PAM, ADAM10, CSNK2A3, DDX50, MKLN1, RBM15B, EPN2, POLR2E, COASY, GET3, HECW1, S100A11, RBM42, DNAJC6, EPS15, MVD, ATRIP, SERBP1, NCAPH, RBM26, TRAF7, MAN1B1, YWHAH, CDK8, PDZRN3, PPA2, CDC42BPA, TOP2B, ETFB, RNF185, IRF2BP1, KLK10, LMO7, STK10, STAU1, BCAS3, ACSL1, POLR2C, NEK7, MTA1, FZR1, UBE3A, NAT10, ELMO2, AQR, QKI, SLC25A22, STRN4, ARPC1A, DIS3, VPS4B, PTBP1, TWF2, BRD4, RBMXL2, PDCD4, EDEM2, CUL4A

Column: elife-49894-supp4.xlsx-Supplementary_File_4C-Gene_Name
Genes (364): S100A7A, CHD5, PA2G4, LSM1, PPL, SF1, SHROOM2, PCF11, VPS33B, MMP2, INTS4, CHD3, CSTB, MRPS9, RIGI, TBCD, TRIM29, RBMXL2, PHF3, DAP3, TREX2, HNRNPU, SH3GLB2, HEPHL1, LMO7, ZFP36, MYH4, SCAPER, RALY, ASAP1, CA1, ZCCHC8, PPIL3, SNW1, SMG6, TOP2A, CYCS, SAFB, PPP4R3A, RBM12B, NCR3LG1, MRPS7, HP, STRN, YME1L1, TIMELESS, NT5DC2, PRKD2, FBXO11, MRPS25, THAP11, CARHSP1, HDAC3, OSGEP, OASL, STXBP3, CST4, SAFB2, SCAF11, RPL19, CDCA2, IDE, PIK3C3, PLA2G4E, CNOT9, PLCD3, CALML3, MRPS15, ZNF668, PPP2CB, AGAP3, PGM2, SFN, NCOR2, ENPP1, RBBP7, CSNK1A1, MYH7, PDS5A, ASAP3, SLTM, MRPS22, DHX38, CNOT7, HBD, RBMX, SLBP, SERPINB7, SPTBN2, PPP4R2, IFIT5, SIL1, TNPO2, APOA1, RBM27, TASOR, ACP7, CAB39, UBR1, ZFR, SEC24B, SMG1, IL36G, CNOT11, ATG2B, NCOR1, SP100, VPS45, CST1, NCAPG, MICB, CTNNA1, CDK9, RBM7, CCT8, FAM20B, C3, AEBP1, JMJD7-PLA2G4B, DST, MPO, AP5Z1, MRPS26, ADH1B, EPS8L1, ILF3, ZNF787, ANXA8L1, GATAD2A, DDX60, RPS6KA2, ATRIP, CCNK, CREBBP, RBM14-RBM4, HSPG2, MTA3, NDE1, GLRX3, SLU7, PKP3, RYBP, BABAM1, PPP2R2D, ITGA2, LAD1, MRPS17, ZC3HC1, ATAD3B, GATAD2B, PRIM2, KIF23, NFS1, ZFC3H1, ARHGAP29, PPIL1, RPA2, XRN2, OTUB1, PYCARD, RPL32, CNOT12, RBM15B, BUB1B, CHD4, RAET1G, ITIH4, NELFCD, HRG, KLF4, CP, NOS2, ANXA1, DGKE, PPM1F, HDAC1, FRYL, CIP2A, MICAL3, VPS33A, B4GALT3, NCAPD2, CASC3, SEC24A, SLC25A24, PPP2R1A, GEMIN4, LOXL2, ZNF185, CNOT2, MYH2, MROH1, CDH1, PLA2G4D, IL36RN, MRPL47, STRN4, MRPL38, TJP2, MRPL13, COL7A1, PPP2R2A, HLA-C, IL36A, MTA1, MYH6, VPS13C, TUT7, YOD1, BRCC3, CAPZB, HMOX1, RPL35A, ARMC8, HBG1, GIPC1, MICA, AARS2, ZNF106, HBB, AKAP8L, CNOT1, ELMO2, ANXA11, SERPINB13, SLX4, DSG3, MBD3, SEC23A, SNX1, CYP4F22, ARHGAP1, ZNF326, ZNF768, EVPL, TRIM22, TWF2, RBCK1, UBR5, VAMP7, TBL1XR1, H2AX, MRPS18A, FGA, PLG, FGG, MRPL50, SCFD1, MRPS18B, YAF2, TBL1X, MAP3K20, CNOT10, A2ML1, RBM6, PPHLN1, MRPS34, RBMXL1, RNPC3, COPG2, MRPL41, UBFD1, UBE2N, RPL36, CDH13, PATZ1, CUL4A, VPS4B, DGCR8, EIF2AK4, KLF12, CHP1, MYBBP1A, RBM15, PARP9, NENF, A2M, MYH7B, KLF3, NT5C3A, TWF1, SP1, MTA2, RPL27, SERPINB2, HELZ2, C1QC, ERCC4, ZNF281, MTREX, FDPS, ARHGAP35, ZNF276, GMEB1, LCN2, ABRAXAS2, RIOK3, HLA-E, VASN, SERPINA1, RBBP4, REXO2, PI4KA, MAN1A2, CAPNS2, RPA1, NSUN5, SPAST, LCP1, RNF41, SERPINB1, STRN3, FGB, DDB2, ULBP2, EFHD2, MICALL1, RING1, WDR33, S100A2, MRPL18, MRPS31, ATR, NR3C1, AKAP8, DOHH, RACGAP1, SEC23B, NCAPD3, CNOT6, ZBTB7A, RPL36AL, CNOT3, SMARCA4, CUL4B, C4B_2, MYH1, RHOT1, TF, RBM25, UBR2, MDC1, RAVER1, DSC2, MRPL9, ADCY9, TSC2, RRP12, EMSY, SP3, RPS6KA3, CNOT6L, MRPS35, UBE3A, FTO, MX1, PPP2CA, PPP4C, MYH3, CNOT8, LOXL4, CFB, EDEM3, MBD2

Column: elife-49894-fig1-figsupp1-data2.xlsx-Figure_1_Figure_Supplement_1D-RL1
Caption: (Figure 2, Supplementary File 2B). All data for this figure are also shown in **Figure 1—figure supplement 1—source data 2**  Reproducibility of interactome analyses
Genes (53): MTA2, CNOT9, PCDHGC3, PTPRK, YWHAB, CNOT7, CNOT8, RAVER1, MTA1, GATAD2B, YWHAH, CNOT10, RBBP7, CNOT11, DDA1, PPP4C, YWHAE, BTG3, CNOT6L, HDAC1, TBL1X, YWHAZ, PPP4R2, FAT1, CUL4B, GATAD2A, CNOT6, HDAC3, MBD3, ERBIN, CNOT3, CAPZB, CHD3, DCHS1, GPS2, MBD2, CDH13, CDK2AP1, CUL4A, TSC1, TSC2, MTA3, CNOT1, YWHAQ, NCOR1, USP24, CNOT2, CHD4, YWHAG, CNOT12, PPP4R3A, TBL1XR1, NCOR2
